Source: Rummagene, which extracts columns of genes from supplementary tables. Genes are given as human symbols even where the study used another organism, and not in the table's order.

Genes (15): ALKBH5 FOS FTO GAPDH IGF2BP1 IGF2BP2 IGF2BP3 METTL3 MMP9 MYC YTHDC1 YTHDC2 YTHDF1 YTHDF2 YTHDF3
Column: CTM2-13-e1505-s001.docx-4-Antibodies
Caption: information of the patients was obtained from medical records and is summarized in Table **S1**  Supporting Information  Click here for additional data file

Paper: PMC10713874
